Paper: PMC11456241
Source: Rummagene, which extracts columns of genes from supplementary tables. Genes are given as human symbols even where the study used another organism, and not in the table's order.

Column: 12885_2024_Article_13006.nxml-Table_1-Gene_ID
Genes (340): RAI2 PLA1A VIT ADRA2C HSPB6 TNFSF4 VWCE PTCHD4 C1orf115 ARL4C MYO1D CTSK OLFM2 SORCS2 PIM1 FOS EGFLAM MACROD2 PIK3R1 AEBP1 KCNE4 ENPP2 UNC13D POSTN RGS22 AOC3 VASH2 FOXO1 RASA4B IGF2BP3 CHRNA7 MN1 RSPO3 IRS2 NANOS1 GPRC5B MCOLN3 EGR2 SOD3 ALPL RASSF9 NR4A1 HAUS7 CPNE8 PLBD1 NXPH3 ANKRD18B PCDH10 CIMAP1B AUTS2 RELB ABCA6 POPDC2 BMP8A COL6A1 TMEM119 PCDHA4 ISL1 METTL24 SULF1 MOXD1 COLEC12 PCSK4 DEPP1 PRKCZ SALL4 RASD2 RBM20 CLMN PRX IL18R1 ANOS1 TM6SF1 ADH1C NR2F2 C6orf132 ABCB4 GDNF NTM FGF10 ARID5A HOXB4 SHF COL11A1 NLGN4X CDH13 CXCL12 HHEX TAMALIN CRISPLD1 ARHGAP26 CFAP69 FYN NOVA1 GPAT3 N4BP3 FMOD BCL2L11 ABCA9 NOTCH3 GDF15 NTN1 PRELP SPATA18 STEAP1 RCAN2 ASPN KCNJ2 MATN2 CDC42EP5 RAPGEF5 EPSTI1 KATNAL2 SLC7A8 CACNA1A SMIM1 MYO15A ZP3 CALCRL LRFN5 CCDC80 PRKCH MMP11 EYA2 MYO5B PLPPR3 CX3CL1 MTSS1 CYP27A1 FAR2 ACSS3 TMEM59L PIK3AP1 LYPD5 NAPRT LYNX1 MMP23B KLHL3 SLC27A1 SVEP1 NPC1 SDK1 LRRN4CL AMZ1 HOXD8 APOE NOX4 TRPM3 KCNMB4 C11orf96 OGN ADCY1 FNBP1L CFAP58 SH3BP5 STARD10 SMIM10L2B DCDC2 N4BP2L1 SLC22A15 TACSTD2 STX11 HTR2B IGDCC4 SCRG1 ABCB1 GRIN2D PTPRN2 PLXNC1 HCN2 SHROOM2 HHIPL1 CD83 RGMA RAPGEF3 NRXN2 PEG10 SNTB1 PLSCR4 PPIL6 PCDHGA7 RAB3IL1 G0S2 PNMA6A ITGA11 SETBP1 DRP2 MCF2L2 DSP RELN RASA4 TNFSF15 TNXB EPDR1 FRAS1 MBP FRMD5 SFRP4 NPAS3 DCLK1 TMTC2 GUCY1B1 CLYBL TMEM132B BBC3 IFITM10 CHRDL2 ZNF843 FOXD2 GLIPR1L2 TMEM116 KCNC4 BCL2 HAP1 CHRFAM7A LMNTD2 NYNRIN FBXO2 CELSR1 PROSER2 PDE1A GDF5 NPR1 PRKN ANKRD30B SACK1D KLHL30 IL6 KCNK2 ARHGAP4 GPR150 RRAD TMEM8B TFPI2 SPIRE2 IFI6 IGF1 MYO15B ADAMTSL4 EFNA5 HOXB2 DCHS1 PPP1R12B PPFIBP2 TSHZ2 ITPRIPL1 ADCY4 SASH1 POU2F2 FCGBP SLC7A4 QPRT NRTN SEMA4A SLPI SLC26A4 HOXB3 FBN2 PDGFA SLC6A15 EBF4 GOLGA8T PEX11G MFAP2 MATCAP2 HSD17B14 DMD LAMA1 SSC5D COL8A2 SYNPO2 PROS1 PAPPA2 SLC40A1 GPR160 FBLN1 METTL27 NXPH4 ST6GAL1 VLDLR OPRL1 C1QL1 CCDC3 CH25H TMEM204 CDON ZNF853 GDF6 PTPN3 SRGAP3 IGFBP2 SERPING1 EPHA5 FABP3 HDAC9 STEAP2 ST8SIA1 LRRC32 NT5M DNAJC6 ZFP36L2 JAM2 RASGRP2 AHNAK2 MFAP4 CPXM2 FBXO32 UCN THBS2 HHIP ARSG HERC5 GREM1 PTGIS PAQR6 MSX1 SLC2A14 WT1 NR3C2 PRSS12 C7 RENBP GPR37 ATP2A3 ICAM1 TXLNB CGREF1 MAPT PTP4A3 ADH1B GPX3 PTPRO LAMP3 GPNMB RFTN2 DRAM1 KIAA0513 GAA PTGIR PIGZ

Column: 12885_2024_Article_13006.nxml-Table_1-Symbol
Genes (341): MN1 IGF1 EPSTI1 HHEX DSP SLC22A15 SSC5D VLDLR PTGIR FRAS1 APOE NOTCH3 ABCB1 TNFSF4 IL18R1 WT1 KCNJ2 CD83 IFITM10 POSTN PTCHD4 RELN ADCY1 FOS GREM1 CLYBL VASH2 SERPING1 GPR37 RENBP AEBP1 CHRFAM7A PCDH10 CX3CL1 CALCRL KCNC4 ARL4C SPATA18 IGFBP2 SFRP4 PCDHGA7 SULF1 CDH13 MYO1D PTPRN2 DNAJC6 NTM PTP4A3 VIT HSD17B14 PRKCH GUCY1B1 NANOS1 EPHA5 LRRC32 LMNTD2 HOXB4 PCDHA4 EPDR1 HERC5 CYP27A1 PDE1A ARHGAP26 POPDC2 ABCA6 FABP3 PNMA6A KLHL3 RAPGEF5 SLC7A8 NLGN4X C7 CACNA1A TMEM8B STARD10 SRGAP3 ALPL CCDC3 SLC27A1 NPC1 PIK3R1 FAR2 PEX11G PAPPA2 GPR150 ST8SIA1 NT5M CTSK SALL4 FNBP1L NYNRIN PLXNC1 FBXO2 TMEM204 ABCA9 MAPT PLPPR3 LAMA1 C1orf115 CDC42EP5 TNXB DCDC2 G0S2 MFAP2 TMEM116 GPR160 EFNA5 PRELP FBLN1 MACROD2 KIAA0513 IRS2 NAPRT METTL24 HAP1 PTPRO ITGA11 PROS1 HSPB6 BMP8A SH3BP5 RAI2 MATCAP2 HTR2B CPNE8 PPP1R12B PTGIS PRKCZ GDF6 MFAP4 CDON ANKRD18B DRP2 SOD3 ABCB4 SLC2A14 KCNE4 JAM2 COL11A1 SHF SORCS2 CRISPLD1 LRRN4CL GRIN2D KCNMB4 KCNK2 OGN MMP11 NRXN2 IGDCC4 CHRNA7 ZNF853 GAA RAB3IL1 LYNX1 FYN RSPO3 SNTB1 ASPN TAMALIN ZP3 PIGZ PDGFA NXPH4 SPIRE2 SMIM10L2B NR2F2 PEG10 ADRA2C RGMA DCHS1 RASD2 FOXD2 TACSTD2 SASH1 CCDC80 PRKN UNC13D ADH1C BCL2L11 CPXM2 THBS2 NOX4 PLBD1 NPAS3 FOXO1 NTN1 GPNMB PLSCR4 HCN2 SMIM1 KATNAL2 MYO15A DEPP1 ISL1 FBN2 CLMN RASSF9 COL8A2 KLHL30 CIMAP1B SETBP1 IFI6 PRSS12 HDAC9 UCN FBXO32 ARSG AMZ1 PPIL6 NOVA1 MATN2 RELB OPRL1 HHIPL1 PTPN3 N4BP3 SYNPO2 NXPH3 STEAP2 TMEM119 TMEM132B TRPM3 ADCY4 EGFLAM BBC3 PROSER2 CFAP58 SHROOM2 PIM1 CELSR1 RRAD LRFN5 FMOD HHIP MMP23B GDNF SLC6A15 GLIPR1L2 MCF2L2 SLC7A4 TMTC2 MSX1 PCSK4 PLA1A ZNF843 GPRC5B ICAM1 ARID5A PIK3AP1 SLC26A4 SLPI STEAP1 ACSS3 SLC40A1 CGREF1 MYO15B AOC3 RASGRP2 PAQR6 TMEM59L SVEP1 VWCE SCRG1 STX11 N4BP2L1 GPAT3 HAUS7 MCOLN3 FCGBP SDK1 TSHZ2 IL6 HOXD8 MYO5B LYPD5 RASA4B SACK1D RASA4 CH25H GPX3 CHRDL2 GOLGA8T ST6GAL1 COLEC12 MBP TM6SF1 COL6A1 PPFIBP2 ADAMTSL4 EYA2 NR3C2 FRMD5 BCL2 ADH1B MTSS1 SOD2 ARHGAP4 EGR2 POU2F2 ENPP2 C1QL1 ANKRD30B NRTN RBM20 AHNAK2 CXCL12 TNFSF15 OLFM2 AUTS2 C6orf132 CFAP69 PRX DRAM1 ITPRIPL1 METTL27 RFTN2 RGS22 ATP2A3 RCAN2 MOXD1 HOXB2 FGF10 RAPGEF3 C11orf96 TXLNB IGF2BP3 DMD HOXB3 LAMP3 GDF5 NPR1 EBF4 GDF15 ZFP36L2 DCLK1 SEMA4A NR4A1 ANOS1 QPRT TFPI2

Column: 12885_2024_Article_13006.nxml-Table_2-Gene_ID
Genes (394): RRM2 ADAMTS9 PLCXD2 SEMA6D FIRRM MPV17L H2BC9 ESCO2 EREG NPTX1 LPAR3 TENM1 TEDC1 CCNF BORA B3GALNT1 SERPINB7 H4C6 TUBB2A DTL CDCA5 ZNF724 HELLS MAD2L1 CENPN RAD51 RFC3 PRXL2A ZNF367 SUV39H1 H2BC17 IQGAP3 VTN ZNF66 CDC45 CYP26B1 FBXO5 TRPC3 ZNF730 CDHR3 TSPAN11 CDCA7 CSMD2 H2BC18 CHAC2 HBEGF SARM1 CHN1 PTTG1 UBE2T CDKN3 H2AC14 TSPAN13 DNAJC9 ITGA6 FANCI H4C9 DDX11 MFSD2A KIF23 UHRF1 PLXDC2 H2AC15 ZNF726 POLQ CCDC15 STK32B ASPM NCAPG NIPAL1 OTULINL SKA1 KRT18 CEND1 PF4V1 ADA2 NEK10 TLR3 TUBB2B E2F2 PIK3R3 HECW1 SCG2 TONSL PARM1 H2AC11 CFAP119 PDE7B STOX2 EIF1AY H2BC14 CCNB1 MCM4 H3C14 KCNQ5 TEDC2 RACGAP1 CDC25A XKR5 AUNIP ANXA8 H4C15 CCDC150 BMPER LRATD1 IRX2 STMN1 ZFY ANXA8L1 CDCA2 USP9Y GRIP2 H2BC11 AQP1 MCM8 CATSPERT SGCD FEN1 SHCBP1 PRR11 MELK GARIN1A EFR3B ZGRF1 APOBEC3B SPC24 KIF2C KIF11 TCTA RNFT2 SLC4A4 DGKG TMEM100 PIWIL3 IQSEC3 NR1H4 DHFR GPR137C DPF1 MCM2 H3C10 UTY CDK1 H2AC12 CD74 XRCC3 TBX3 LMNB1 KIF14 TRIP13 MSX2 TROAP ANXA3 MMP10 TTK TK1 ERVMER34-1 H4C13 CCNB2 TSPAN2 H3C13 CHTF18 POC1A BRCA2 EPHA7 CEP55 H1-3 MCM10 LYPD1 RAB27B CDC25C GINS3 TUBA1C XRCC2 OPN3 MMP3 OIP5 CIT LRRTM2 PLEKHN1 GINS4 RGS2 PARPBP MARCHF4 H2BC3 ZNF93 EZH2 MKI67 ANLN HERC3 KDR LNX1 GPER1 SEMA4D CNTN3 SLC4A8 SLC1A7 TICRR H3C2 GREM2 CENPI LDLRAD4 CDC6 CKAP2 H1-5 CCNA2 ARHGAP11A TUBA1B RTKN2 IL21R CCDC144A ZWINT F3 EME1 SAMD15 TACC3 RGS5 KREMEN1 KIF15 KIF4A ORC1 MCM5 PIMREG ARHGAP28 CENPU VIPR2 WDR62 PCDHB16 TUBB3 CENPM TCF19 POU5F2 ANK3 ORC6 DOCK2 CBX2 LGALS9 KIF20A PRKG2 PCDHB2 PCLAF PSMC3IP FBXW10B TMEM37 WDR76 FOXQ1 SPAG5 KNSTRN AP1S3 ICOSLG CYP2S1 BIRC5 H2BC8 RAD51AP1 POLE2 ESPL1 FLT1 LIMCH1 TRAIP DBF4B H2AC4 EXO1 FOSL1 NEIL3 STIL TIMP4 SGO2 KRT7 MCAM PLAT CDCA3 HOXD11 TMEM106A PLPPR4 GBP4 SPRN GINS1 PITX2 TBCE H2BC7 GNAZ CDCA8 NCAPG2 MYBL1 KIFC1 COL4A6 H3C1 CDYL2 BLID RUMY2 H2AC8 SYT15 TUBB4B HAPLN1 BRIP1 PITX1 RPP25 KIF18A ARHGEF39 KPNA2 UBASH3B CARD9 KNL1 F11R E2F1 CHML RAD54B GINS2 ARHGAP11B PSD4 ZNF804A H1-1 CKAP2L H2AC13 ADAM20 H3C3 ATAD5 C8orf34 RTTN KIF24 BDKRB1 RUMY3 CCNE2 DKK1 NCAPH FRK DDIAS GTSE1 PLK1 CIP2A BRCA1 CENPE ASF1B FOXM1 CCDC89 LMNTD1 ENTPD1 HMMR TOP2A H3C7 PDCD1LG2 HJURP CDC20 H2BC13 FANCD2 UBE2S CCDC85A CACNA2D1 CDT1 H3C15 C18orf54 H2AC16 CLSPN TMEM200C BLM COLEC10 RUMY1 H2BC6 TPX2 ACKR3 NDC80 ROBO2 BUB1 RUMY4 WWC2 E2F8 E2F7 RECQL4 LRP8 SH3TC2 CENPK FANCA FAM111B SPDL1 H2BC10 FGFR3 KIF20B SOX6 CENPF ENPP6 PBK NAP1L3 ID1 MTFR2 PLK4 JAKMIP2 F2RL1 CENPO PASK ZNF860 KIF22 C1QTNF2 AURKA CHAF1A

Column: 12885_2024_Article_13006.nxml-Table_2-Symbol
Genes (395): KDR CDCA2 CCNB2 CENPO EIF1AY GBP4 TROAP PSMC3IP KIF23 RUMY1 ZNF66 FEN1 HERC3 CNTN3 SEMA4D BRCA2 VTN BDKRB1 DGKG TUBB3 H4C13 H2AC13 CENPM C18orf54 RAD54B KNL1 SH3TC2 TONSL ITGA6 F3 RFC3 CDHR3 TRPC3 MYBL1 MARCHF4 RUMY3 ASF1B CATSPERT DNAJC9 F2RL1 RRM2 HAPLN1 CEND1 FRK SKA1 H2AC16 NCAPG2 H2AC14 RNFT2 COLEC10 ENPP6 MCM2 CKAP2 LRRTM2 LMNTD1 AP1S3 H2BC9 H1-3 H3C2 ENTPD1 POU5F2 DDIAS SAMD15 NDC80 CENPN TMEM37 NEK10 PCLAF TBX3 BORA KIF22 CDCA8 CIP2A ANXA3 LGALS9 UHRF1 FANCA EREG SLC4A8 ARHGAP11A DBF4B PASK KCNQ5 TEDC1 CLSPN LMNB1 TUBA1C EPHA7 CDCA5 MCM4 MFSD2A KIF20B ZNF860 CHML NCAPG KRT7 CDC45 TRIP13 H3C13 LNX1 UTY CHAC2 MPV17L SLC4A4 NCAPH TUBB4B BLM BLID PCDHB16 E2F1 ZNF804A FANCI CDCA7 B3GALNT1 FAM111B KIF24 MMP10 RAD51 CHAF1A WDR62 CENPK MKI67 H4C9 KRT18 PIK3R3 PTTG1 ZFY SGO2 TSPAN11 FOXQ1 AQP1 IQSEC3 GALNT13 PARPBP TUBB2B DOCK2 TMEM200C CDK1 AUNIP E2F8 PIWIL3 H3C3 CENPF ZNF93 TICRR GINS2 XRCC2 PBK SPDL1 LPAR3 KIFC1 BUB1 KIF15 H2BC18 TSPAN2 H1-1 MAD2L1 PDCD1LG2 KREMEN1 SPC24 ANK3 CCNE2 LIMCH1 H2BC10 H3C10 FOXM1 ORC6 H2AC8 TCF19 CFAP119 ZNF726 GPER1 CHN1 PIMREG ROBO2 DPF1 GINS1 HELLS BMPER CDC6 CDKN3 XKR5 CYP2S1 STOX2 OIP5 WDR76 PLXDC2 TPX2 EXO1 CDC20 EZH2 RACGAP1 VIPR2 CCDC150 SUV39H1 C1QTNF2 AURKA FGFR3 TK1 FOSL1 KNSTRN LDLRAD4 DTL BIRC5 KIF11 CDC25A FBXW10B TMEM100 H2BC3 H4C6 CCNA2 SLC1A7 CD74 CYP26B1 H2AC4 KIF4A TMEM106A CDCA3 RUMY2 CENPI UBE2T SPAG5 LRATD1 PDE7B CCNF KPNA2 UBASH3B SPRN STK32B LYPD1 GARIN1A TUBA1B MCM10 RAB27B WWC2 H3C14 TACC3 SEMA6D PLPPR4 F11R H2BC13 PRR11 GINS4 CDT1 EME1 FBXO5 H2AC15 H2BC14 POLE2 H2BC17 H2BC8 GPR137C PLK4 LRP8 CENPU SERPINB7 PRKG2 HBEGF CCNB1 SGCD PSD4 PLEKHN1 ZGRF1 ANXA8 MELK ZNF730 SARM1 H2BC6 BRIP1 OPN3 ERVMER34-1 PF4V1 ID1 EFR3B FANCD2 UBE2S TLR3 ARHGAP28 ICOSLG FLT1 STIL MCM5 PCDHB2 HMMR PRXL2A ZWINT RAD51AP1 KIF14 CHTF18 SHCBP1 E2F2 IQGAP3 GTSE1 OTULINL GNAZ PITX2 ANLN CACNA2D1 NAP1L3 KIF18A TENM1 RGS2 TUBB2A CCDC89 XRCC3 ADAMTS9 ZNF367 H2BC7 HJURP PARM1 ADAM20 CKAP2L C8orf34 TCTA POLQ TIMP4 MCAM TOP2A SOX6 TRAIP H3C15 GINS3 KIF20A HOXD11 RECQL4 CDC25C H1-5 RPP25 POC1A H3C1 APOBEC3B BRCA1 TSPAN13 MSX2 SCG2 ARHGEF39 NIPAL1 IL21R PLAT CIT CDYL2 CENPE COL4A6 PLK1 H2AC11 MMP3 TEDC2 DKK1 HECW1 JAKMIP2 H4C15 H3C7 ZNF724 CCDC144A RTTN ESCO2 GRIP2 TBCE DHFR H2BC11 NPTX1 ANXA8L1 NR1H4 TTK CEP55 PLCXD2 ARHGAP11B ACKR3 CCDC85A USP9Y CSMD2 CARD9 DDX11 H2AC12 ADA2 CBX2 MTFR2 E2F7 RTKN2 NEIL3 ORC1 KIF2C GREM2 FIRRM IRX2 ATAD5 CCDC15 SYT15 STMN1 ESPL1 MCM8 ASPM PITX1 RUMY4 RGS5

Column: 12885_2024_Article_13006.nxml-Table_4-Interacting_Component
Genes (81): TARBP2 ILF2 WDR33 AIMP1 RNMT IGF2BP1 SCAF8 EXOSC10 SRSF2 A1CF MOV10 YTHDF2 DDX3X SP1 CSTF2T DHX36 MBNL2 RBMX TIA1 MBNL1 TARDBP SSB WDR4 FTO CPSF7 METTL1 YTHDF1 HNRNPM AGGF1 KHSRP ADAR SOX2 SERBP1 UPF1 RBFOX2 QKI ACIN1 U2AF1 HNRNPU RBM6 BRCA1 HNRNPA1 SPPL3 TRIM25 ZC3HAV1 FAM120A SRSF1 RTCB KHDRBS2 SMARCA4 IGF2BP3 CRNKL1 HNRNPF RBM10 DCP1B HDAC9 FUS U2AF2 SLTM FUBP1 CPSF1 AGO3 PUS10 PTBP1 FBL ZMAT3 AGO1 TAF15 DMD AGO4 EWSR1 CSTF2 SNRPA TIAL1 EZH2 DDX6 FUBP3 USF2 ELAVL1 AGO2 NCBP2

Column: 12885_2024_Article_13006.nxml-Table_7-LINCRNA
Genes (9): PIM1 SLC4A8 SH3TC2 KDR UTY FBXO32 CCDC85A EPHA7 KCNQ5
